Paper: PMC6224433
Source: Rummagene, which extracts columns of genes from supplementary tables. Genes are given as human symbols even where the study used another organism, and not in the table's order.

Column: Table_1.DOCX-2-TLR_agonist
Caption: domain structure of the ectodomain which should be classified into TLR13 subfamily (Supplementary Table **8**)  Ectodomain architecture of vertebrate TLRs and BlTLR  Click here for additional data file
Genes (7): TLR2, TLR4, TLR8, TLR5, TLR7, TLR3, TLR9
